Paper: PMC10283032
Source: Rummagene, which extracts columns of genes from supplementary tables. Genes are given as human symbols even where the study used another organism, and not in the table's order.

Column: ECE3-13-e10217-s003.docx-0-Gene
Caption: of single gene alignments and their predicted models of evolution are presented in Table **S3**  Appendix S1  Click here for additional data file
Genes (10): MT-CO1 MT-CO2 MT-CO3 MT-ND1 MT-ND2 MT-ND3 MT-ND4 MT-ND4L MT-ND5 MT-ND6
